Gene lists read by software from the paper's tables and supplementary files (Rummagene). Names were converted to human gene symbols, whatever the organism studied; row order is not kept.

Genes (10): ANGPTL3, CCL15, FSTL3, IGFBP7, ITIH3, MFAP4, NPPB, NRP1, SPON1, SVEP1
Column: 41467_2023_44680_MOESM2_ESM.pdf-4-Unnamed_0; 41467_2023_44680_MOESM10_ESM.xlsx-Sheet1-Unnamed_2

Genes (16): ANGPT2, ANGPTL3, APOF, CCL15, CILP2, FSTL3, GDF15, GHR, IGFBP7, ITIH3, MFAP4, NRP1, SPON1, SVEP1, THBS2, WFDC2
Column: 41467_2023_44680_MOESM2_ESM.pdf-5-Candidate_Protein

Genes (17): ATP1B1, C9, CACNA2D3, CELA1, EGFR, FBLN5, FSTL1, IGDCC4, IGFBP2, MMP12, MSR1, PTPRD, SLIT2, SLITRK1, TIMP4, TNFRSF11B, TREM1
Column: 41467_2023_44680_MOESM2_ESM.pdf-6-TAGLN

Genes (31): ANGPT2, ANGPTL3, APOF, C9, CACNA2D3, CCL15, CILP2, CLEC3B, EGFR, FBLN5, FSTL1, FSTL3, GDF15, GHR, IGDCC4, IGFBP2, IGFBP7, ITIH3, MFAP4, MMP12, MSR1, NRP1, SLIT2, SLITRK1, SPON1, TAGLN, THBS2, TIMP4, TNFRSF11B, TREM1, WFDC2
Column: 41467_2023_44680_MOESM5_ESM.xlsx-Sheet1-Unnamed_1

Genes (37): ANGPT2, ANGPTL3, APOF, ATP1B1, C9, CACNA2D3, CCL15, CELA1, CILP2, CLEC3B, EGFR, FBLN5, FSTL1, FSTL3, GDF15, GHR, IGDCC4, IGFBP2, IGFBP7, ITIH3, MFAP4, MMP12, MSR1, NPPB, NRP1, PTPRD, SLIT2, SLITRK1, SPON1, SVEP1, TAGLN, THBS2, TIMP4, TNFRSF11B, TNNT2, TREM1, WFDC2
Column: 41467_2023_44680_MOESM6_ESM.xlsx-Sheet1-Unnamed_2

Genes (33): ANGPT2, ANGPTL3, APOF, ATP1B1, C9, CACNA2D3, CCL15, CELA1, CLEC3B, EGFR, FBLN5, FSTL1, FSTL3, GDF15, GHR, IGDCC4, IGFBP7, ITIH3, MFAP4, MMP12, MSR1, NPPB, NRP1, PTPRD, SLIT2, SPON1, SVEP1, TAGLN, THBS2, TIMP4, TNFRSF11B, TNNT2, TREM1
Column: 41467_2023_44680_MOESM7_ESM.xlsx-Sheet1-Unnamed_1

Genes (6): CCL15, GHR, MFAP4, SVEP1, TIMP4, TREM1
Column: 41467_2023_44680_MOESM8_ESM.xlsx-Sheet1-Unnamed_1

Genes (367): A2M, ACADL, ACAN, ACP5, ADA2, ADAM22, ADGRG1, ADH4, ADH7, AGER, AKR7A3, ALDH1A1, ALDOB, ALDOC, ALPP, AMY2A, AMY2B, ANGPT2, ANTXR2, ANXA13, APBB2, APCS, APLP1, APOA5, APOC1, APOC3, APOE, APOF, ARHGAP36, ARL8B, ART3, ARTN, ASB9, ASGR1, ATOX1, B2M, B3GLCT, B4GALT6, B4GALT7, BAIAP2, BCAN, BMP1, BMP6, BPNT2, BTN3A3, C1QC, C1orf56, C4BPA, C9, CACNA2D3, CADM1, CADM2, CAMP, CAPN2, CARHSP1, CBLN4, CCL11, CCL14, CCL15, CCL16, CCL28, CCN5, CD27, CDK2AP2, CDON, CELA2A, CFD, CFI, CHAD, CHI3L1, CHRDL1, CHST15, CILP2, CLEC3B, CLEC4C, CLPSL1, CLSTN2, CNDP1, CNTN1, COL13A1, COL18A1, COL28A1, COL6A3, COL9A1, COLEC10, COXFA4L3, CP, CPB2, CR1, CRIP1, CRLF1, CRTAC1, CSF1, CST3, CUTC, CYB5R2, CYB5R3, DDX23, DIMT1, DIRAS1, DLK1, DPY30, EDA2R, EFEMP1, EGFR, EIF4EBP3, ELAPOR1, ENO3, EPB41L1, EPHA4, EPHA5, EPO, ERBB3, ESS2, F10, F2, F7, F9, FAH, FAM151A, FAM177A1, FAM241B, FBLN5, FBP1, FCGR2B, FCN2, FCN3, FCRL1, FCRL4, FGFBP3, FGL1, FKBP6, FLRT3, FSTL1, FSTL3, FSTL4, FTL, FTMT, FUT5, GDF10, GDF11, GDF15, GHR, GLO1, GM2A, GPC3, GPD1, GPR142, GSN, H2BC21, H2BC26, HAVCR1, HDAC8, HECW1, HMGB2, HPGDS, HS3ST5, HS6ST3, HSPB6, ICAM5, IGDCC4, IGFALS, IGFBP2, IGFBP3, IGFBP7, IGLL1, IGSF3, IL10, IL1R2, IL22RA2, IL7, INS, IRF4, ITIH4, KDR, KEAP1, KERA, KIT, KLK3, KLK5, KNG1, KREMEN1, KRT19, LACRT, LAG3, LAMC2, LEP, LGALS9, LGI3, LILRA6, LMAN2, LOC102724197, LRIG3, LRP1, LRP10, LRRTM2, LSAMP, LTBP4, LUM, MAP4K3, MATN3, MBD1, MEPE, MFAP4, MINPP1, MMP1, MMP12, MMP19, MMP2, MMP7, MOB4, MPZ, MSMB, MSMP, MSR1, MSRA, MUTYH, MYB, MYL3, MYZAP, NAGPA, NAT1, NCAN, NDRG3, NEDD9, NELL1, NFASC, NMS, NNMT, NOTUM, NPPA, NPPB, NPTXR, NR3C2, NR4A1, NRP1, NTF3, NTRK2, NUCB1, NXT1, OGN, OIT3, OPALIN, OTC, PAFAH1B3, PAPOLG, PCDHB2, PCDHGA1, PCDHGA10, PCMT1, PI3, PIGR, PIP, PIR, PKN1, PLG, PLTP, PLXNB2, PLXNC1, PMP2, POMGNT2, POR, PPM1D, PPP1R3B, PPP4R3A, PPY, PROC, PROS1, PSAPL1, PSAT1, PSMA4, PSMB6, PSMD10, PTN, PTPRD, PTS, PXDN, PYDC1, QKI, RAB27A, RAB2A, RAB2B, RARRES2, REG1A, REG1B, REG3A, REG4, REN, RET, RIDA, RNASE1, RNASET2, RNF215, ROBO2, RSPO1, RSPO4, S100A13, S100A9, SBSN, SCG3, SDC3, SDSL, SELENOM, SELL, SEMA4A, SEMA5A, SERPINA1, SERPINA4, SERPINF1, SERPINF2, SET, SEZ6L, SFRP1, SFTPD, SHANK1, SIRT2, SLC26A7, SLC6A9, SLIT2, SLITRK1, SLITRK6, SLPI, SMOC1, SMOC2, SOCS3, SOD2, SPINK5, SPINK9, SPON1, SPON2, SRSF6, SSB, SSR1, SUN5, SWAP70, TAGLN, TCL1A, TDO2, TFF3, TFRC, THBS2, THSD7A, TIMP2, TIMP4, TMEM9, TNFRSF11B, TNFRSF14, TNFRSF18, TNFRSF1A, TNFRSF1B, TNNT2, TREM1, TREM2, TREML2, TTC17, UAP1, UNC5D, VAMP2, VAT1, VEGFA, VWA2, WFDC2, WNT5A, WNT7A, XDH, XRCC6, YY1
Column: 41467_2023_44680_MOESM17_ESM.xlsx-Figure_2c-Unnamed_4

Genes (35): ANGPT2, ANGPTL3, APOF, ATP1B1, C9, CACNA2D3, CCL15, CELA1, CILP2, CLEC3B, EGFR, FBLN5, FSTL1, FSTL3, GDF15, GHR, IGDCC4, IGFBP2, IGFBP7, ITIH3, MFAP4, MMP12, MSR1, NRP1, PTPRD, SLIT2, SLITRK1, SPON1, TAGLN, THBS2, TIMP4, TNFRSF11B, TNNT2, TREM1, WFDC2
Column: 41467_2023_44680_MOESM17_ESM.xlsx-Figure_2d-term; 41467_2023_44680_MOESM17_ESM.xlsx-Figure_2d-gene; 41467_2023_44680_MOESM17_ESM.xlsx-Figure_4b-gene; 41467_2023_44680_MOESM17_ESM.xlsx-Supplemental_Figure_5-Unnamed_2

Genes (36): ANGPT2, ANGPTL3, APOF, ATP1B1, C9, CACNA2D3, CCL15, CELA1, CILP2, CLEC3B, EGFR, FBLN5, FSTL1, FSTL3, GDF15, GHR, IGDCC4, IGFBP2, IGFBP7, ITIH3, MFAP4, MMP12, MSR1, NRP1, PTPRD, SLIT2, SLITRK1, SPON1, SVEP1, TAGLN, THBS2, TIMP4, TNFRSF11B, TNNT2, TREM1, WFDC2
Column: 41467_2023_44680_MOESM17_ESM.xlsx-Figure_3-Unnamed_11; 41467_2023_44680_MOESM17_ESM.xlsx-Figure_4a-Unnamed_10; 41467_2023_44680_MOESM17_ESM.xlsx-Figure_4a-Unnamed_11

Genes (34): ANGPT2, ANGPTL3, APOF, ATP1B1, C9, CACNA2D3, CCL15, CELA1, CILP2, CLEC3B, FBLN5, FSTL1, FSTL3, GDF15, GHR, IGDCC4, IGFBP2, IGFBP7, ITIH3, MFAP4, MMP12, NPPB, NRP1, PTPRD, SLIT2, SLITRK1, SPON1, SVEP1, TAGLN, TIMP4, TNFRSF11B, TNNT2, TREM1, WFDC2
Column: 41467_2023_44680_MOESM17_ESM.xlsx-Figure_4b-gene_hfpef; 41467_2023_44680_MOESM17_ESM.xlsx-Figure_4b-gene_hfref

Genes (33): ANGPT2, ANGPTL3, APOF, ATP1B1, C9, CACNA2D3, CCL15, CELA1, CILP2, CLEC3B, EGFR, FBLN5, FSTL1, FSTL3, GDF15, GHR, IGFBP2, IGFBP7, ITIH3, MFAP4, MMP12, MSR1, NRP1, PTPRD, SLIT2, SPON1, TAGLN, THBS2, TIMP4, TNFRSF11B, TNNT2, TREM1, WFDC2
Column: 41467_2023_44680_MOESM17_ESM.xlsx-Figure_4b-plotLabels; 41467_2023_44680_MOESM17_ESM.xlsx-Figure_4b-plotLabelsNoNPPB

Genes (32): ANGPT2, ANGPTL3, APOF, ATP1B1, C9, CACNA2D3, CCL15, CELA1, CLEC3B, EGFR, FBLN5, FSTL1, FSTL3, GDF15, GHR, IGDCC4, IGFBP7, ITIH3, MFAP4, MMP12, MSR1, NPPB, NRP1, PTPRD, SLIT2, SPON1, SVEP1, TAGLN, THBS2, TIMP4, TNFRSF11B, TREM1
Column: 41467_2023_44680_MOESM17_ESM.xlsx-Figure_5a-Unnamed_2; 41467_2023_44680_MOESM17_ESM.xlsx-Figure_5b-Unnamed_2

Genes (9): ANGPTL3, APOF, CCL15, FSTL3, IGFBP7, ITIH3, MFAP4, NRP1, SPON1
Column: 41467_2023_44680_MOESM17_ESM.xlsx-Figure_6a-marker

Genes (28): ANGPT2, ANGPTL3, APOF, C9, CACNA2D3, CCL15, CLEC3B, EGFR, FBLN5, FSTL1, FSTL3, GDF15, GHR, IGDCC4, IGFBP7, ITIH3, MFAP4, MMP12, MSR1, NPPB, NRP1, SPON1, SVEP1, TAGLN, THBS2, TIMP4, TNFRSF11B, TREM1
Column: 41467_2023_44680_MOESM17_ESM.xlsx-Supplemental_Figure_8-Unnamed_2

Paper: PMC10789789
